Paper: PMC10794734
Gene lists read by software from the paper's tables and supplementary files (Rummagene). Names were converted to human gene symbols, whatever the organism studied; row order is not kept.

Column: fcvm-10-1279396.nxml-Table_1-Gene
Genes (6): LGALS3 ST3GAL4 FUT3 FUT1 GIMAP7 HNF1A
